Paper: PMC4404018
Source: Rummagene, which extracts columns of genes from supplementary tables. Genes are given as human symbols even where the study used another organism, and not in the table's order.

Column: 12864_2015_1384_MOESM11_ESM.docx-0-annotation_gene
Genes (63): CCIN, GBA2, PIGO, MAK16, PDLIM5, PKD2, HPGDS, CLTA, LCORL, CD72, SLIT2, SIT1, CIMIP2B, FAM184B, SET, PRUNE2, TPM2, DNAJB5, RGP1, ATOSB, HINT2, TLE1, RUSC2, TLN1, CA9, PSMD14, SPP1, PAX5, NCAPG, RPL21, MT-CO1, MT-ND1, MEPE, RPS26, FANCG, TMEM8B, STOML2, CCSER1, UNC13B, VPS13A, IBSP, NPR2, MELK, TMEM186, GNAQ, CREB3, SPAG8, SPATA31D1, ATOH1, GNA14, ZCCHC7, RECK, GLIPR2, CCDC107, MSMP, SMARCAD1, PAGE4, GNE, TESK1, VCP, OR13C4, GRID2, TLE4
